Gene lists read by software from the paper's tables and supplementary files (Rummagene). Names were converted to human gene symbols, whatever the organism studied; row order is not kept.

Genes (10): TBL1XR1, C6, C4A, CKLF, C3, C9, C2, CD82, POLR3G, C5
Column: ic5c05970_si_001.pdf-2-Re1

Genes (11): POLR3G, POLR3E, C2, NUCLEOLIN, C5, C6, C12orf57, C3, C4A, CKLF, TBL1XR1
Column: ic5c05970_si_001.pdf-6-O1

Genes (7): POLR3E, SUPT20H, NUCLEOLIN, C6, C12orf57, C7, CD82
Column: ic5c05970_si_001.pdf-6-C31

Genes (11): C12orf57, POLR3H, PLAC8, CNOT11, NUCLEOLIN, POLR3F, BBS9, CKLF, MIEN1, SUPT20H, C7
Column: ic5c05970_si_001.pdf-6-C32

Genes (10): POLR3G, C3, TBL1XR1, CKLF, C6, C2, C12orf57, NUCLEOLIN, C9, C4A
Column: ic5c05970_si_001.pdf-8-O4

Paper: PMC13580191
